Gene lists read by software from the paper's tables and supplementary files (Rummagene). Names were converted to human gene symbols, whatever the organism studied; row order is not kept.

Genes (6): CCL11, CCL3, CCL2, CCL4, CCL5, CXCL12
Column: IBRA-11-44.nxml-Table_2-Chemokine

Paper: PMC11911113
